Paper: PMC9539852
Gene lists read by software from the paper's tables and supplementary files (Rummagene). Names were converted to human gene symbols, whatever the organism studied; row order is not kept.

Column: ART-74-1535-s003.xlsx-STable3-Supplementary_table_3_Priority_Index_gene_prioritisation_of_PsA_compared_to_population_controls_top_100
Caption: approval from the local ethics committee of the University Hospital of Geneva (protocol no. **1**)  Supplementary table 1 | summary of clinical phenotype data for available psoriatic arthritis patients Supplementary table 2 | two sets of genetic features used witin the Michigan classification pipeline Supplementary table 3 | Priority Index gene prioritisation of PsA compared to population controls (top 100) Supplementary table 4 | Priority Index pathway prioritisation for PsA compared to population controls Supplementary table 5 | Priority Index gene prioritisation of PsA compared to PsC (top 100) Supplementary table 6 | Priority Index pathway prioritisation for PsA compared to PsC Supplementary table 7 | Classification performance metrics for random forest and conditional random forest in internal validation (IV) using the PsA‐BSTOP GWAS and external validation (EV) using the UK Biobank ICD10 dataset Supplementary table 8 | SNP weight for best model from SparSNP cross‐validation (intercept = 0.335167696577)  Click here for additional data file
Genes (100): ADRA1B B2M BCKDHA BIRC3 CCND1 CDC34 CDKN1A CDNF CIITA CLEC4A CNPY2 CTSS EGR1 ERBB3 ESM1 ESYT1 GBP1 GBP2 H4C9 HDAC1 HDAC2 HINT1 HLA-A HLA-B HLA-C HLA-DRB1 HLA-F HMGB1 ICAM1 ICAM2 ICAM3 ICAM4 IFI27 IFI30 IFI35 IFI6 IFIT1 IFIT2 IFIT3 IFITM1 IFITM2 IFITM3 IFNAR2 IFNB1 IL12B IL18 IL23A IL23R IL4 IL7R IP6K2 IRF1 IRF2 IRF3 IRF4 IRF5 IRF6 IRF7 IRF8 IRF9 ISG15 ISG20 LRRTM4 LYRM7 MANF MRPL4 MT2A MX1 MX2 MYLIP NFKB1 OAS1 OAS2 OAS3 OASL PA2G4 PTAFR RELA RNASEL RPL10 RPL41 RSAD2 SMARCC2 SOCS3 SP100 SRC STAT1 STAT2 STAT3 STAT4 STAT5A STAT5B STAT6 TLR5 TP53 TYK2 UBA52 UBE2L3 VCAM1 XAF1

Column: ART-74-1535-s003.xlsx-STable5-Supplementary_table_5_Priority_Index_gene_prioritisation_of_PsA_compared_to_PsC_top_100
Genes (100): AKT1 AP1B1 AP1G1 AP1G2 AP1M1 AP1M2 AP1S1 AP1S2 AP1S3 AP2A1 AP2A2 AP2B1 AP2M1 AP2S1 AP3D1 AP4B1 AP4E1 AP4M1 AP4S1 AP5M1 ARF1 BRCA1 CBL CD28 CD74 CDH1 CDKN1A CLHC1 CLINT1 CLTA CLTC CLTCL1 CSNK2A2 DCLRE1B DNAJC6 DNM2 DVL2 EGF EGFR EPS15 ERCC1 ERCC2 EZR FANCD2 FYN GAK H2AC13 H2AC8 H2AX H2BC5 H3-3A H3-4 H3C1 H4C9 HLA-DRB1 HSP90AA1 HSPA8 ITSN1 JUN KAT5 MAPK1 MDM2 MRE11 MSH2 MTOR MYB NBN PINX1 POT1 PSMA1 PSMA2 PSMA3 PSMB8 PSMB9 PSMC2 PSMC5 PSMD4 PSMD7 PTEN RAD50 RPA1 RPS27A RPS6KA3 SH3GL2 SH3KBP1 SHC1 SLX4 SRC SSRP1 SUMO2 TERF1 TERF2 TERT TINF2 TNKS TP53 TP63 UBA52 UBB UBE2I
